Gene lists read by software from the paper's tables and supplementary files (Rummagene). Names were converted to human gene symbols, whatever the organism studied; row order is not kept.

Genes (6): CD44, TET3, MYC, SERPINB3, TMEM65, ALDH1A1
Column: ADVS-12-e00421-s001.pdf-2-Antibodies

Paper: PMC12442607
